Paper: PMC6435673
Source: Rummagene, which extracts columns of genes from supplementary tables. Genes are given as human symbols even where the study used another organism, and not in the table's order.

Column: 41598_2019_41621_MOESM1_ESM.docx-0-Unnamed_0
Caption: mesenchymal stem cells (MSCs), mRNA expression of chondrocyte-specific genes increased with time (Supplementary Fig. **S1**)  Dataset 1
Genes (19): ACKR3, CCR1, CCR10, CCR2, CCR3, CCR4, CCR5, CCR6, CCR7, CCR8, CCR9, CX3CR1, CXCR1, CXCR2, CXCR3, CXCR4, CXCR5, CXCR6, XCR1
